Paper: PMC8190084
Source: Rummagene, which extracts columns of genes from supplementary tables. Genes are given as human symbols even where the study used another organism, and not in the table's order.

Column: 41467_2021_Article_23556.nxml--Unnamed_1
Caption: shifts on average of ~55 mg/dL for both high and low LDL cholesterol conditions, ~**1**  Impact of clinically significant variants on traitsGenecompositeAPOBLDLRPCSK9CETPAPOA5LPLMC4R
Genes (7): APOB, LPL, APOA5, CETP, PCSK9, MC4R, LDLR

Column: 41467_2021_23556_MOESM3_ESM.xlsx-Supp_Data_2-Unnamed_4
Caption: Supplementary Data 1-6
Genes (18): LDLR, APOA5, GCK, PCSK9, INS, HNF1A, LMNA, CETP, PDX1, PPARG, HNF1B, HNF4A, MC4R, APOB, ABCC8, KCNJ11, LPL, CEL

Column: 41467_2021_23556_MOESM3_ESM.xlsx-Supp_Data_3-Unnamed_1
Caption: Supplementary Data 1-6
Genes (16): HNF4A, HNF1B, CETP, PCSK9, PDX1, APOB, HNF1A, GCK, APOA5, LMNA, PPARG, LDLR, INS, MC4R, LPL, ABCC8

Column: 41467_2021_23556_MOESM3_ESM.xlsx-Supp_Data_4-Unnamed_1
Caption: Supplementary Data 1-6
Genes (13): APOA5, HNF4A, LDLR, LMNA, LPL, APOB, GCK, PPARG, HNF1A, HNF1B, INS, PCSK9, PDX1

Column: 41467_2021_23556_MOESM3_ESM.xlsx-Supp_Data_5-Supplementary_Data_5_Clinical_characteristics_of_monogenic_diabetes_variant_carriers
Caption: Supplementary Data 1-6
Genes (9): INS, HNF1A, ABCC8, PDX1, PPARG, HNF1B, LMNA, HNF4A, GCK
